Paper: PMC3504473
Gene lists read by software from the paper's tables and supplementary files (Rummagene). Names were converted to human gene symbols, whatever the organism studied; row order is not kept.

Column: MI2012-546786.nxml--Locus
Caption: environmental effects; (iii) increased incidence with age; (iv) specific susceptibility genes with variant alleles (**Table 1**)  Main AMD-susceptibility genetic lociCFHARMS2HTRA1CFBC2C3CFITIMP3LIPCABCRAPOE
Genes (11): CFH, TIMP3, LIPC, C2, ARMS2, C3, CFB, ABCA4, APOE, HTRA1, CFI
